Gene lists read by software from the paper's tables and supplementary files (Rummagene). Names were converted to human gene symbols, whatever the organism studied; row order is not kept.

Genes (85): ADAM8 B4GALNT4 BST1 C1QTNF6 CCL3 CCL4 CCL5 CCR2 CCR5 CD244 CDK6 CDKN1A CISH CYTH3 DAPL1 DDIT4 DUSP1 DUSP2 DUSP5 EMP1 ENTPD1 EOMES EPS8L1 FADS2 FGL2 FILIP1L FOS FOSB GBP4 GZMA GZMB HAVCR2 HDAC3 HEMK1 HK2 ID2 IFITM1 IFT80 IL2RA IL6ST INSIG1 ITGAM ITGAX IZUMO1R KLF11 KLF4 KLRC1 LGALS3 LPIN1 LTA MNS1 MYB NEB NEDD9 NFIL3 NFKBIA NOP2 NR1I4 NT5E PARP3 PECAM1 PIK3IP1 PLXNC1 PPRC1 PRDM1 PRF1 RAB4A RGS16 RPL29 S100A4 SCD SELL SH2D1A SLC15A2 SLC7A5 SNAPC1 SYTL2 TBX21 TENT5C TNF TNFAIP3 TNFRSF8 TTC39C YPEL2 ZBTB32
Column: JEM_20191453_TableS2.xlsx-Supplementary_Table_2-id
Caption: for 5 d by co-culture with irradiated OVA peptide–pulsed BMDCs (Fig. 5 A and **Table S2**)  lists differentially expressed genes between activated Hdac3-KO and Hdac3-WT CD8 T cells  Click here for additional data file

Paper: PMC7336313
